Paper: PMC3278922 (part 5 of 18)
Gene lists read by software from the paper's tables and supplementary files (Rummagene). Names were converted to human gene symbols, whatever the organism studied; row order is not kept.

Column: srep00264-s3.xls-Supplementary_File_05-Gene_symbol
Caption: Supplementary InformationSupplementary_Datafiles_excelsheets
Genes (2468): FBXO2, PI4KB, VLDLR, AP1S1, MR1, MYO1D, ZBTB45, BPGM, PCNP, NUP62, ANGPTL2, AKAP9, CERS6, DCTN2, UBTD2, ATP2A2, LNPEP, BTRC, ECHDC1, PKIG, ACTR5, ZBTB20, NCSTN, CBY1, ST6GALNAC2, PGR, FKBP8, POLD4, CPSF7, CAAP1, TSPYL2, PNRC2, IRF2BPL, LRRC8A, PSMC6, SLC39A11, UBR5, CXXC5, PHB2, PIH1D1, ALCAM, C6orf47, SFT2D2, SDHAF4, MPHOSPH8, EIF3D, MAP3K2, IRAK1, USP34, KPNB1, STAT1, SMCHD1, CX3CL1, RNF167, TOM1, LONP1, RPF1, GRPR, FLYWCH1, ARHGAP12, UBE2G2, DENND4C, DCTN6, TMEM123, TMEM106C, GRINA, PRRX1, METTL9, HIPK1, ZNF579, SLC24A3, ZNF292, MED4, SMIM29, CCNG2, CAPS, DMAC2L, KCTD6, OTUD5, MYO6, PLEKHM2, PMEPA1, TMEM222, SLC15A3, PIK3R1, MSRB2, NADK, LRRCC1, THRB, PFKM, HNRNPLL, POT1, BMP8B, WDR12, CTSA, GDF15, CDH1, HEXA, GON4L, FBN2, TMEM107, FBXO3, BORCS7, RNF187, CDCP1, NDUFAF1, PTGER3, IL17RA, EXO5, MIGA1, DNAJC11, RUSF1, KATNIP, TMEM63A, NHLRC3, KRT7, MORF4L2, ACOT8, BRK1, COQ5, WAC, TENT5B, FBXW5, FAH, RBP7, PPP1R12C, KIAA2013, MKI67, CKAP4, GPS2, MIER3, NDUFA5, NIPAL3, NUP50, NDP, C11orf68, PXYLP1, RAD50, BBX, TP53I3, NSA2, QPCTL, ASCC3, IMPACT, DNAJC12, AMFR, MAGED2, EFHD2, RPP25L, MRPS34, PEX16, BCAP29, PPP4R3A, PLEKHJ1, COMMD5, METRNL, SLC39A3, DDX5, GSTK1, LYRM7, ZXDB, SH3BGRL, TRIM4, ZNF329, ASAH1, CISD2, METTL13, HEXIM1, DZANK1, SCCPDH, ZNF587, SNX9, FBXW4, HTATIP2, QDPR, NANS, H3C1, DCUN1D3, HOOK1, MYDGF, NDUFS1, NISCH, PIGG, P4HTM, ALDH6A1, DDI2, NOTCH2, AMMECR1, CCNH, GIGYF2, EIF5A, WFS1, MRPS18B, TM2D3, AXIN2, YTHDC2, NSD3, ZNF548, ARAP1, ARL16, USP5, GLUD2, HLA-DRB1, UBE3C, NOL7, BTN2A1, CASP6, UBE3B, ITPRID2, CRLS1, FLNB, GJD3, ZNF483, ZNF747, ATL1, EDF1, KMT2E, MUS81, EMC4, VPS41, ACVR1B, SSBP4, COQ4, MDFIC, SLC7A6, RETSAT, MBOAT7, TXNDC16, GRHPR, TENT2, GLYR1, CYBRD1, GPAT4, AGL, RAB34, FOXP1, PNPO, PPP1R26, MTREX, ZNF79, MYO1C, ANTXR2, TRUB2, GPC1, TIMM13, SRR, CXCR6, CNOT1, ARHGAP15, CZIB, PHPT1, VAMP2, TBL1XR1, MTFR1, HACL1, JUP, NKX2-3, R3HCC1, SNX24, KICS2, GOLM2, AIG1, ZNF689, SPARCL1, ANAPC4, GINM1, ADAP2, ZNF552, CYBC1, PYM1, NDUFAF2, VCF1, CMTM8, KDM6A, PSAT1, BCL2L13, ARFRP1, SLC25A46, ATP6V0A1, ITGA2, MEGF9, HRAS, SEC24A, METTL2A, ORAI3, HACD3, IRF3, ZBTB2, VASH1, NFE2L3, NME5, BZW2, FIBP, ZFX, STXBP2, SYT11, ERGIC2, MYO5C, TP53BP1, KIAA0232, PCYOX1L, SMN2, TPRG1L, KLHL11, DCAF11, ECI1, TP53I13, NUDCD2, AP1M2, PGAM1, GPNMB, GOLGA2, ARID2, KIAA0319L, IFRD1, TCEA3, FBXO25, NT5C2, DDX23, SPG21, SUPT5H, APMAP, ZDHHC3, SNRNP70, ADNP, ARL5B, PLD3, LITAF, STEAP2, NPLOC4, C1orf216, SGMS2, TWSG1, RTN4IP1, TPGS1, LRRC45, PEX11G, ITPA, LPP, PEBP1, LBR, PIP4P2, APIP, IFIT3, PRMT2IP, QSER1, PHF2, ZNF397, RAC3, EMP2, GCDH, FN1, CASP2, ZNG1B, RARRES2, CCNL2, CES2, STOM, CYP20A1, TMC4, ABAT, CCDC106, RFXANK, DPF2, DENND2D, SMARCA2, TSC2, METTL2B, RNF40, CNPY3, STX2, VTI1B, SLC27A2, HNRNPH3, SS18, WDR55, ALAD, CARD19, SPTY2D1, HMOX2, TBC1D17, SEC23B, NAT9, ELOF1, UGP2, LCMT2, BNIP3L, GPR107, GNE, ACSL3, SERF1A, NPDC1, UBQLN1, TM7SF3, ATF5, CXCL8, NGRN, LONP2, PIGK, GGH, COG4, SNX7, LIN37, CNBP, PPHLN1, SELENBP1, NEK4, ARSG, TNFAIP6, VPS13C, CERS2, LTAP1, PRRC1, PPP1R3C, GAMT, SMN1, TSPAN6, ZCCHC17, ELN, COPS7A, NAT1, ELAPOR1, NRBP1, CIAO3, BSDC1, ZNRD2, TCEAL1, PLEKHB2, ZNF48, GTF2I, NUAK1, PMVK, ZNF207, ARL1, RAF1, TXLNA, BCAT2, RUFY3, A2M, PTP4A2, SCP2, DENND11, ITM2C, TP53INP1, ZBTB4, SLC75A1, BCAR3, PCGF5, PLAAT4, EEF1A1, NUDT2, PIM2, GART, PLPBP, INPP5K, OSBPL1A, OAZ1, PLPP5, KCTD11, PJA2, MFAP2, TSPAN31, ZSWIM8, RPL28, SLC19A2, MED11, LANCL1, RAB5C, TPP2, SIX5, MPI, BCL7C, TMEM205, DFFA, SCRN3, IGF1R, PDXDC1, CD74, SAFB2, FMN1, GATD1, ETV4, USP37, FLYWCH2, AGR3, CXXC1, DHRS7, KCTD13, STARD3, LSR, SEC61A1, CSNK1D, GAK, P2RX4, HSD17B8, SESN2, CAPZA2, UQCC2, ZNF101, GTPBP1, CORO1C, DDR2, EMC10, GADD45A, PPP6R2, RPL36, SLC39A6, NUMB, RILPL1, KDSR, ERLIN2, ANAPC11, ZFYVE19, PCBD2, KCTD2, PPP5C, PHLDB3, MYO5B, PDS5B, IL20RA, TRRAP, CDK12, ZNF93, CLIP1, RAB6C, SMC1A, MPV17L, DEAF1, OGFOD3, PEX11A, IGFBP4, IGFBP7, NBEAL1, RAB33B, AKT2, SYNRG, ZNF264, DCPH1, ANXA11, ACTN1, PKN1, SAT1, GSDMD, LEPROT, MED18, MIEN1, CDKN1A, C18orf32, MANBAL, PAGR1, AHCYL1, TNIP1, STRIP1, FECH, F13A1, FHL2, GCLM, TFE3, TELO2, THOC6, PTGR1, RRAGA, TMEM129, BSCL2, AEBP1, B3GAT3, GIPC1, PHETA2, LMO2, EXOSC5, PPIA, GATA3, TMEM80, RXYLT1, ZNF768, EOLA2, LST1, GANAB, MRPL10, APOL2, PPIG, DHX16, GLI3, MATN3, PIGR, PKIB, PALM2AKAP2, BBS1, HTT, ARHGAP29, COL18A1, PPP1R2, AMIGO2, CERCAM, FIS1, LRRFIP1, IFT22, PABIR2, ERMP1, AMDHD2, HEXB, NKIRAS1, TBCA, SYTL2, CUTA, ELP2, FGD3, PMM1, TRIM32, CBX4, FAABTP, RAP1GDS1, ABCD3, GZF1, GABPB2, PPP1CB, PXMP4, TFIP11, CCNDBP1, AGTRAP, CST9, KCTD10, MED6, RPS29, RTN4RL1, SEL1L3, SUMF2, AP2A1, TRAPPC1, YEATS4, RETREG3, DTWD1, FBP1, ZNF629, PES1, SHARPIN, WSB1, SLC4A7, ATP1A1, DHX9, ATP6V1H, ABCC4, CYTH2, FUBP3, GTF3A, LRRC59, ARFIP1, KAT8, RANGRF, MRPL20, ANKRD11, HTRA1, MED1, TLNRD1, MET, PRKAB1, TJP2, ZNG1A, GNL1, HSPH1, METRN, ANTKMT, CD2BP2, PDPK1, ALG10B, EVL, CDK2, ATG9A, HS6ST1, EOLA1, DDRGK1, RESF1, IRF9, RILPL2, PEX12, SLC48A1, PPIP5K2, ZNHIT3, SPOPL, DVL1, ENO2, ERAP1, ITGB6, NUP85, VAMP8, TBC1D22A, NUCB1, HEXIM2, BUB3, PDE5A, PAQR4, CD151, PTPN18, ARGLU1, FOSL2, EXOSC1, ZNF787, ERCC6L, DYNC2I1, TOP2B, NAGK, FCGRT, TBC1D2, VPS45, SULF2, G2E3, NLRC5, BLVRA, FBXO10, SLC60A2, FN3KRP, HDHD5, RFC3, RNF103, FAM177A1, THAP5, CARF, ERCC1, CHMP2A, CD8A, LDB1, SCRN2, CERS5, IRX5, AKIRIN1, TLE3, SNUPN, GSTT2B, LIN52, ZNF219, YME1L1, KMT2C, CYB5D1, DYM, TTC8, SPRYD3, SLC7A2, COL1A2, RHOB, DNAJA3, HNRNPU, RASEF, CFAP298, PDGFRL, KIF13A, UTP23, SLC25A13, GSTM3, TSPAN13, NTAN1, COPZ1, CRADD, IFI44L, ZNF800, SSNA1, METTL5, TOGARAM1, ARB2A, GALNT16, NAV1, NAA60, XIAP, AK1, ESR1, SNX18, TMEM128, TPD52, ECPAS, COX8A, ZNF593, ZNF430, PAICS, TCF20, H3-5, NDUFAF6, STUB1, DPP3, VPS18, KANK2, TXN2, NEURL1, VSIG10, TARDBP, ABHD14B, CCDC117, GMPR2, HLA-DPB1, DNAJC1, CFAP97, TMSB4X, ELOVL2, UTRN, CDC50B, NIPBL, TTC39A, ADA2, ATP5PF, OCEL1, PAFAH2, SERINC1, ZNF92, FBXO21, ELF5, SMARCC2, MGST2, SPOUT1, ARLN, FRG1, RNF115, DHRS1, SVIP, GNB1, STX5, MARVELD1, MAP4K4, ANKRD28, OGDH, FUT8, TFPT, DMAC1, NUMA1, GUF1, RBBP6, CLN8, RPS8, STX4, TRIM22, COL6A3, MT1E, GLUL, SLC29A3, SYNPO, BEX3, DDAH1, MLST8, MCOLN1, CLU, LGALS1, MYCL, TMEM223, UQCC4, A4GALT, TSPAN3, CNPY2, CYSTM1, MSI2, RIF1, BCAS2, PTPRA, ECSIT, TDRD7, PNKD, FAP, DNASE2, ACADS, NDUFAF3, ZNF780B, MRPS11, ENGASE, SIX1, TMEM259, ARPIN-AP3S2, DNAJA4, ZKSCAN1, ABHD2, RMI1, SSB, CROT, PRIM2, H2BC5, ERBB4, IFNGR1, SIAH2, POLD1, NABP2, PDE7A, PPM1A, POP5, HSPA4, FBXO44, NDUFAF8, GOLGA7, ERCC4, ZNF428, KLHL23, H4C15, COG6, ZNHIT2, MGAT5, DOCK9, HDLBP, ETNK2, HNRNPA0, ABHD3, VPS13B, GLRX5, DIS3L, SPAST, YTHDF2, MACO1, TMEM192, MAP4K3, DNM1L, TRAF7, JMJD8, PRXL2A, GADD45B, TMEM219, TMUB2, DUSP14, S100A16, SLAIN2, INHBA, CHM, FAM91A1, FER, IFI6, EPHX4, APH1B, KRT19, IK, CRY2, CHMP4B, RNF34, AURKAIP1, KIF18A, MCAT, SPEN, ARL8A, FAM120AOS, RUNDC1, POMGNT1, TSG101, MAT2A, FRMD6, MVP, SIRT6, FAM114A1, CASZ1, SLC22A5, RAB8A, CD164, DBR1, RPL7, TBC1D7, CD63, CHMP5, CNEP1R1, MRPS26, ALDH3A2, MRPS16, RABL6, SPTAN1, LAMA2, IFIT1, PXMP2, PDCD5, MYG1, LZTS2, WDR6, SLITRK6, ANKLE2, FAM204A, LRRC57, ATP5MC2, EMC3, NPEPPS, C12orf57, ACAA1, ISG15, TMEM9, RGS4, CDKN2C, ATP6AP2, SMIM14, MBD3, OCIAD1, DUSP6, PRKAR2B, ACOT1, CDK5RAP3, CD59, HES1, IFT81, VDAC3, HERC1, EIF2AK1, UCHL5, KAT2A, MICOS13, PSMD4, RNF141, MSRB3, PSMD9, DEGS1, ZCCHC24, RNF10, PRRC2A, PREPL, ZNF354B, HDAC3, TOLLIP, ZNF346, MRPL49, CD34, CNPPD1, BSPRY, TFF1, BNIPL, CMC4, HUWE1, STAT2, ACIN1, DCAF10, GRAMD1A, STAG2, TTC3, CSF2RB, CCPG1, GATAD1, NUBP2, AGBL5, IQCE, CAPN15, ADCK2, HNMT, KLHL18, DNLZ, MAGI3, VPS39, N4BP3, ABI2, DCAF8, ARMCX1, WFDC2, ZNF25, SLC30A5, SUMO2, OXLD1, CEP104, LAMTOR1, NDUFB5, DDX39B, UTP15, TSNAX, HERPUD1, ITPKB, MDM4, MTMR10, SAP30BP, LIX1L, NREP, DPM3, PQBP1, LARGE1, CIC, VPS4B, IPO5, HNRNPL, IFT46, TRAF2, CFLAR, KYAT3, DGCR6L, KCTD3, VPS16, SIRT7, STAM2, MB, DUSP23, KHDC4, SORBS3, CYB5R1, INAFM1, TRIB1, TMEM254, TLDC2, CMTR2, DMXL1, TMEM50B, MBD1, DNAAF9, HPS6, CDK17, NDUFA8, SLC30A9, IFITM3, ZNF44, CLEC7A, IFT52, BFAR, BAZ1A, MIF4GD, UNC50, JKAMP, CCDC86, DYNC2LI1, MXD4, TCEAL3, DNAJB12, MEAF6, OBSL1, MICU1, POFUT3, SEMA3C, GRHL1, TPST1, MRPL24, PEX19, ZNF875, HIF1A, TINF2, GOSR1, PLEC, NSMCE1, CLCC1, EPB41L5, BCAS4, HBP1, SON, SLC9A6, RNF7, ZNF771, BUD23, CYTIP, PMAIP1, ETNK1, NFU1, CIPC, SHISA4, TAB1, EZH1, SLC35B1, LARP7, BTBD1, EMC7, NENF, SUMO3, QSOX1, TMEM59, CHMP6, DERL1, NOMO1, C11orf58, MIA, ZC3H14, NUDT16L1, JUN, VPS29, CAMKK2, IGFBP5, KCTD18, CLEC3B, ERP29, TRIB2, CRELD1, RPS27L, CD163L1, FBXO22, RALBP1, ARL3, SF3B3, SMAD4, SACK1D, CIB1, ACTR1A, USP1, VIM, TMEM106B, ADK, SLU7, ZNF24, RWDD2A, NECTIN1, NHSL3, HAUS1, METTL14, ZBED1, SAV1, SNX2, TBC1D16, BLOC1S4, INPPL1, HSDL2, H4C14, ASNS, VPS37A, LTO1, DPM2, ELMOD3, RAB11FIP3, MAPK3, ALDH18A1, ATRAID, SCARB2, SIX2, TUBG1, CORO2A, MLLT1, SERF1B, SLC44A2, TRIM21, CAP2, TCTN2, ST6GALNAC6, NOP16, SLC30A7, ZBTB22, RDH11, ADAM10, IFRD2, PDIK1L, PTGES2, SEMA4D, CTBS, MOB4, GSPT1, ARFIP2, RAB13, DCAF16, EXOC6, TTC36, SDF4, ULK2, COG7, NDUFS4, PGAP3, ZNG1F, PARN, LY75, CDK5, TNS2, S100A9, MID1IP1, ZNF830, TSLIG2, NCBP2, UBE2E1, PRR13, THBS1, TRAK2, MOAP1, DNAL1, MRPL36, TMEM25, GEMIN8, SPCS1, LAMTOR3, MYL6B, GLB1L, CUL4A, URM1, ATP8B2, ECT2, BCS1L, RMND5B, TNRC6A, NKIRAS2, PTPN9, KRT10, FAM219B, PLAAT3, MCCC2, OTUD7B, HCAR1, LLPH, RETREG1, RPS6KA6, ZNF33A, RNF145, RCAN1, RELL1, MTARC2, MOB1B, PAM, H4C6, ZNF737, SGCB, TNKS, TMBIM6, DCTN3, TADA2B, PREX1, ZC3H10, ZNF766, HIRIP3, INTS12, DICER1, CTSF, GAS6, NIPSNAP2, NBR1, MPND, EEF1AKMT1, ZG16B, CASP8AP2, RIMS4, MIIP, NOAZFP, NME6, C1orf122, ZSCAN18, H1-0, CSNK1A1, GOLIM4, STAT5B, COMMD3, C9orf78, MRPL22, EIF5B, CBX7, RAB11FIP1, KIF23, SMARCA1, IFIH1, LRIG1, PTPMT1, BCR, ATIC, TBP, MAVS, SH3BP5, AMZ2, RRAS, ZFAND6, SPIRE1, MFAP3, SUGT1, UNC45A, EIF4G3, TBL3, GFER, EPOP, IFT43, MED29, SLC25A28, ZNF83, CD109, LYPLAL1, GGNBP2, SEMA3F, AIFM2, BMPR2, TAOK3, CDC27, PRMT2, ZCCHC3, NR1H2, ZNF33B, NOTCH1, PPM1G, SYNGR1, SYMPK, XPO1, ADIPOR1, CD9, GALNT11, RHOT2, CANT1, LRRC47, HNRNPC, ZNF395, CEP68, SFMBT2, ATP9A, MRFAP1L1, RPL37A, G6PC3, YIF1A, MGMT, RPL7A, ZNF185, SLC20A2, SHFL, RAD54L2, CREBZF, CAB39L, TRIM8, AIP, LONRF1, PHF20, ITPK1, IFI27L2, ZFYVE1, HSPA1A, F8, HDAC1, MTNAP1, CTSB, NDUFV3, DPY19L4, TCEAL9, RANBP1, PCM1, TENT4A, C1orf21, SLC44A4, ERCC5, KGD4, NRARP, PIGH, STEEP1, USP40, DYNLRB1, ACYP1, DNAJC25, NEK9, TCF3, TEAD1, PRRT3, TADA3, PRKAR1A, CENPF, PARD6B, UGCG, PHF13, ECE1, PPP4C, NBN, IFI35, SUGP1, FSTL3, CFAP36, GYPC, HOOK2, UVSSA, SPR, C1S, EIF2AK3, SRSF5, LLGL2, HSPB1, CUEDC2, CCDC137, NKAIN1, PRCC, TBCD, ELF3, CD14, CSNK2A1, EIF4A1, TM2D2, NAF1, GJC3, LNPK, EWSR1, CDC50A, NECTIN2, POLD2, TENT4B, JOSD2, HNRNPCL1, IRS2, LPIN3, LRCH3, ARL6IP6, UBE2H, DHPS, SETD3, NUPR1, SCO2, AK4, SLFN5, SUOX, ASB13, MFAP1, NRP1, COLEC12, FAM120A, NHEJ1, NRSN2, ATP2C1, ARRB1, CLCN7, TMEM38B, GFRA1, PMPCB, AZIN1, NFE2L2, GRN, MOB3C, KCTD21, ZNF703, ATG4D, MKNK2, LRP2, SURF2, USF2, DEXI, CCDC170, SURF1, PCIF1, ZNF141, NDUFA13, TMEM43, INTS14, LMBRD1, SLC5A3, MAN2B2, PADI2, SMDT1, PTGR2, AGPS, AFF3, SFXN3, ALKBH2, RHBDD1, TMEM184C, MZT2B, NAB2, LCK, FLOT1, SPIN1, MGAT2, SYT7, AGGF1, C5orf15, IFT25, CBL, DENND5A, PNRC1, NUDC, RTN3, ABHD10, RAPGEF5, ACER2, PIGO, ARHGEF40, SAMM50, BPNT1, PUS1, SMOC2, APAF1, GNS, UBFD1, DAP3, STAT3, GPN3, DGCR2, LSM12, FIG4, CCDC71, TXNL1, SLC25A16, EEF1AKMT2, FBXW8, CDKN2B, THSD4, ASL, HSPBP1, RNF20, PLEKHA4, GGA2, HNRNPM, NDUFB3, SLC27A1, AAAS, NDFIP1, MLPH, ARL6IP4, PKP4, KLF13, STK17B, AGR2, TBX3, UQCC3, ARHGAP35, PEX10, NKAPD1, ATPAF1, TAB3, CRYZ, BMERB1, UBIAD1, CFD, OSCP1, GPATCH11, CCDC43, CGRRF1, EIF6, MTURN, CUL4B, ZNF524, CAVIN1, STK25, LMCD1, ANXA1, NDST2, NCDN, SLC3A1, SHC1, NF2, AMD1, NDUFA11, MRPL51, DDX55, MKRN2, AKR7A3, MMP7, BLOC1S1, EIF4EBP3, TOR1A, CD302, TRIM41, PER3, HACD4, MZT2A, PINK1, SOWAHC, GOLPH3L, AP2B1, PHKG2, TBC1D15, IRS1, IFT172, TIMM10B, TRIR, FSIP1, DUS1L, E4F1, COXFA4L3, KIF3A, NOP14, NFX1, ANKEF1, PLA2G12A, HMGCL, TAOK2, SLC61A1, RPL35A, FXR2, MMP11, BAX, B3GALT6, FAM3A, DMWD, PGS1, GNPTG, SENP5, SERPINB6, E2F3, TUBGCP3, GTF2H5, CNTROB, CLEC11A, PIGT, ZER1, SLC35B3, PRSS23, CMBL, ACBD5, ZNF358, MCRIP1, THAP4, DHTKD1, CALHM2, PNKP, QNG1, IDS, RNF216, CXCR4, PCYOX1, NHERF1, SOCS2, HLA-DPA1, VMAC, B4GALT7, POFUT4, YY1AP1, WNK1, F11R, WDR41, MCEE, P4HA1, IL6ST, SYS1, GPX1, ABCC5, CLASP2, IVNS1ABP, FAM110B, MACF1, EXOC7, MTMR12, PYCR2, CST3, MOGS, TMEM125, CALM3, NOP53, NUDT9, CTSC, SRI, AP1AR, CYP7B1, DHRS4, PIP4P1, BBOF1, CEP20, NEURL1B, PCDH1, MRPL16, MLEC, EAPP, COQ7, PARP9, POLDIP3, VPS28, AZGP1, PLEKHH3, SOD2, SORD, VPS25, GMCL1, PATJ, TNIP2, TMEM54, ZNF785, PHYHD1, MTRFR, RHEB, TFCP2L1, ETS1, PRDX5, PCBD1, DCAKD, PPP1R14C, GTPBP6, GJA1, EEF2, CCDC85B, TMEM94, RABL3, SEC31A, MRPL33, SLC30A4, EFHD1, HNRNPA3, APP, PSMD13, RABEP2, MAPK6, SOX11, PGPEP1, PRRG2, ECI2, BCL2, HNRNPF, SCUBE2, KMT5A, SNRNP25, HDAC5, DHX58, ASB8, COX20, KMT5B, RNF126, POLI, GRWD1, MTIF3, LPAR1, DDX54, TBC1D9, RPS19BP1, FKBP2, ZNF480, RITA1, IRF4, GPATCH3, CYB5D2, PTMS, HNRNPA1, KLHDC2, PIERCE1, ITGB5, LMO4, SCOC, ERBB3, HSD17B6, TBCB, LAD1, ASCC1, PLGRKT, BHLHE40, SYDE2, ZNF136, MCRS1, FASTKD2, ANO1, POFUT1, FKBP10, OSBPL8, FURIN, UBR4, PFDN6, LONRF2, ERBB2, CAP1, CTNND1, MS4A7, ZNF544, RAP2C, CHCHD1, MDFI, STC2, RMDN3, GLUD1, ABHD17A, BRCA2, MTR, CDIPT, ICA1, SHISA5, PTPN12, DAG1, CHLSN, HMG20B, CFL2, ELP5, RNF215, ZFTRAF1, CHSY1, C4B, FAM53B, DNM2, PCSK6, BICDL1, CDK14, MPC2, NDUFC2, PITPNB, HNRNPUL2, EVA1B, USP30, KIFC2, YJU2, RAP1A, EFEMP2, EIF4B, TBC1D14, MXRA7, AHNAK, ZNF814, SLC10A3, AFTPH, PEA15, FADS2, SERPINA3, FZD8, PHTF2, EDIL3, CPEB4, VPS13A, NXPH3, IGSF8, COMP, SLC1A2, SLX1B, ZNF581, ZNF557, BEND3, RETREG2, TWF1, ICMT, PTPA, ST8SIA6, CDC23, ZMAT2, ABHD4, GPKOW, FRS2, FRA10AC1, CCDC12, KLHL9, TRAFD1, BOD1, EIF4A3, MREG, OVCA2, TIMM50, UTP11, ACADSB, PRMT5, PRKCD, HSD17B14, FRMD8, PIGV, RAB5B, ENPP1, TSTD2, MAEA, PHACTR4, CAPG, KCNA3, NME3, OSBP, CHID1, ZNRF2, NABP1, WDSUB1, CD38, MYOF, CELSR1, S100A8, KLRB1, PSMF1, KDM7A, HS1BP3, ATP11C, DTX3, STX8, UROD, PHYH, MRFAP1, HLCS, EPN1, SPAG16, SMC2, PYCARD, RAB5A, AKR7A2, FOXJ3, SAYSD1, UGDH, SEC14L2, SSH3, ATG5, FEM1A, GPR174, PSME4, HSPE1, ZNF584, TMEM69, CSNK1G3, SNRPE, COPRS, NAMPT, CREB3L2, SLC25A20, ALKBH7, RABGAP1L, MICAL3, BLTP1, SGCE, EEIG2, SNAP29, SLC7A5, RALGAPA2, ANKRD30A, UBXN6, RND1, BBS2, BAG1, FNTB, LETM1, EIF2AK4, VAT1, EMD, NAXE, UBALD1, WDR54, SPSB3, BAG6, IER3IP1, NUFIP2, TRIM67, NFE2L1, ZNF543, NRF1, TUBA1A, NT5C, H1-10, CEP43, GDPGP1, ADAMTS15, CCDC74A, RPS21, DYNC1LI1, LIMS1, H2BC26, PARVB, NEURL4, CCDC125, GALNT6, CENPQ, RFFL, COPS9, H3C11, KCNK15, BAG4, RAMP2, TIMP3, GNA11, LETMD1, BCL2L2, SLC8A1, LAMTOR2, KIFBP, GTF2E2, SLC3A2, MGAT4A, SP100, RPL22, LEMD2, TFAP4, USP7, RAB35, CYB5A, TBL1X, KIAA1191, EML2, FLNA, PUM2, ANAPC16, IFT70A, CCDC34, MUL1, AP3S2, COPZ2, TPM4, APEX1, ACKR3, PROSER1, PRR15, CLBA1, RBCK1, ANXA9, NDUFB10, MAP2K7, BCAP31, ZNF37A, PIGA, COASY, REPS1, MINDY1, ZNF320, DDB1, TMEM203, YIPF6, FAM234A, KIF1B, COTL1, ZNF407, UBXN7, SYNJ2BP, GSN, COL4A2, TMEM186, ASH2L, NTMT1, C2, GFM2, LMAN2, RHOBTB3, PAFAH1B3, PIGX, SPHK2, STAT6, PIM3, P4HA2, SUSD3, SRSF11, HMGA1, NAA38, CINP, DOHH, VCAM1, YKT6, LRG1, FAM174A, ACOT2, RPAIN, APOL1, ZNF678, ATL3, BICRAL, PDK1, NSL1, KLF10, PSAP, HAGH, ATG101, MCM5, NCOA5, FAM171B, ZNF791, FBXW9, MPV17, FAM50A, UBN1, PLCG2, THRAP3, HIVEP1, PAG1, PYGO2, DCAF1, PTPRK, ACLY, KAT6A, KLHL2, SYNJ2, NAT14, ARIH1, GHITM, ZNF836, PLRG1, DCTN4, BCCIP, TRAPPC5, SERINC3, C17orf58, GAPDH, LCP1, WNT9A, GRB7, DDAH2, LUC7L2, MAX, HDDC3, FCRL5, SLC7A8, PAAF1, VAMP4, STK11, NIT2, ERF, C2orf15, HLA-DQA2, CPEB2, FAM241A, TEF, MRPL57, CHPT1, SPATS2L, SDC4, HIGD2A, ACTR10, SRPK1, STXBP3, PDCD4, NADK2, TPPP3, PRSS8, RERG, POLB, CLDND1, OS9, CRYL1, RPL31, CKAP2, TUSC1, ERMAP, TRAK1, CGA, COPG2, TMEM115, CHRAC1, SGTA, SERF2, ZBTB7A, TMEM170B, HDAC7, FNBP1L, ACTR1B, GTF2F1, ARMC7, SMARCE1, ATP5IF1, DCTD, MED13L, TRAPPC3, PDCD6IP, KBTBD4, MDM2, VPS52, HEBP1, TMEM131, DBNL, HSD3B7, SERPINH1, RAB17, ZNF254, LNX1, DNAJB2, FYRD1, TMEM185A, INO80E, CCDC28A, USP4, SDF2L1, CLDN7, LPCAT4, ESYT1, LENG1, COA3, ULK4, XPC, BAD, BRD2, SDE2, PAM16, MRRF, TRIAP1, IKZF5, PICK1, CCND1, NMT1, MRPS27, OMA1, DOLK, SPOCK2, C6orf62, SACK1B, VKORC1, PAQR3, LYPD6, RABEPK, PNMA1, PLEKHA3, FBXW2, LIPA, AP3D1, TUBG2, TMEM161A, ASPM, GOSR2, TSPAN1, CCR2, HEXD, GPN2, AKTIP, POM121, KIAA0930, IFT38, H3C4, AFDN, EIF4G1, ATP6AP1, CAMLG, THAP7, FAHD1, ADPRS, VAV3, MUCL1, ARFGAP2, SERPING1, USP33, IGFBP2, RPN2, DBNDD2, SH3GL1, KDM4B, FAT1, SLC35E2B, CELF1, PILRB, BTD, PNISR, POU2AF1, INIP, PPP1R1B, ZNF444, NBL1, PPP3CB, CA12, IFT140, BIVM, PELO, PRRG4, RFC1, OAS1, SGSM2, RSL1D1, ZNF337, WDR45B, BKGD, CD180, ANKRD17, YPEL3, SKP2, PTGES, PSME3, NUP93, TMEM42, FITM2, GNAI1, CCNA2, SLC16A6, SDR39U1, TWF2, UAP1, NUDT12, SNRNP35, LZTR1, ZSCAN30, WASHC4, TECR, NUP155, KIF22, TAB2, CYRIA, RPL7L1, RANBP2, LYRM1, MIA3, ARHGEF5, CCDC9, WBP1, STBD1, CDV3, GSTT2, KTN1, UBE2B, RNF19A, AAMP, FLCN, ARL8B, ROGDI, HCFC1R1, NBPF10, AUTS2, MTX2, CDK6, S100PBP, PPP1R37, BBIP1, MRPS15, HOMEZ, ZNF664, SDC2, TMEM101, ITGAV, CETN2, TMEM9B, ANKS1B, LYPD6B, PARK7, WIPI2, SRGAP1, DR1, PBX1, RFK, NNT, RSF1, KLF15, CCNB2, THUMPD3, CALCRL, GRK5, DDR1, LAMB2, MOCS2, SLC35D1, TNRC18, ARHGEF37, TMBIM4, TRPS1, LIMK2, ITSN2, NET1, SRSF9, NAA30, SSH1, GPRC5A, DYNC1LI2, EML4, NDUFB6, SIRT1, COPA, ADAM12, IRF2BP1, CHD7, KLHL12, CD46, AKIP1, UTP3, TTLL5, DDHD2, GRB2, DLG5, WBP1L, TTC38, CLGN, PAQR7, MGAT4B, DSTYK, PPM1B, PIK3C3, DUT, YIPF5, RPS23, CDC42BPA, UBE2Q2, SCN1B, ZNF776, ZFP36L2, DBT, PXDN, ZNF688, DDB2, ISCU, SLC27A4, NPNT, CYP4B1, COL8A2, GOLM1, GLTP, FAM234B, CLSTN3, KIF3B, ZNF304, PHF20L1, FBXO9, EZR, CALCOCO1, C5orf24, SMU1, ADIRF, PRRC2C, GRK6, PTPRF, B4GALT2, DMTF1, MRPL12, NINJ1, TCTA, CALD1, PLEKHG1, FAAH2, NME4, TNNI3K, NAPA, ALG14, MACROD1, TXNL4A, NDUFA12, FLAD1, PPP6R1, PPT1, DNAL4, PURA, BTG2, ZNF805, RAB21, ATRX, CELSR2, HP1BP3, TRIP12, DNTTIP1, DYNLT3, MPP1, MRPL53, JAK3, TRIM23, EIF3I, TESMIN, GNB5, BLZF1, SMAD7, SLC44A1, CCDC30, FAM168B, ZNF687, AGPAT5, ACTG2, SLF2, TCEAL4, VHL
